Gene lists read by software from the paper's tables and supplementary files (Rummagene). Names were converted to human gene symbols, whatever the organism studied; row order is not kept.

Genes (50): RYR2, EFEMP2, TRPC6, NOS3, PTGFR, KCNJ2, ESR1, TBXA2R, NOX4, NR3C2, MYO5B, TNF, MMP2, STIM1, COL4A1, ADORA1, TRPM4, PLN, TGM2, MFAP2, EDNRA, THBS1, ROCK2, AOX1, ITPR1, MMP9, ZCCHC3, AGTR1, TUBB1, TGFB1, MFGE8, WNT3A, MYL12B, KCNMA1, WNT10A, MPRIP, TGFBR2, P2RY1, EDNRB, ROCK1, ARHGEF7, WNT5A, NFKB1, PAK2, COX5B, AGTR2, LAMA3, SOD1, ATP2A2, ACTB
Column: ijms-25-02601.nxml-Table_1-Gene_Name

Genes (10): TGFB3, TNFRSF1A, TIMP1, COX6A1, NFKBIA, RELB, UQCRC1, DCN, BCL3, PFN1
Column: ijms-25-02601.nxml-Table_4-Gene_Name_Homo_Sapiens

Paper: PMC10932216
